Gene lists read by software from the paper's tables and supplementary files (Rummagene). Names were converted to human gene symbols, whatever the organism studied; row order is not kept.

Genes (20): ADNP2, AHCY, AMY2A, APEX2, C9orf78, CTTNBP2NL, KAZN, MAK, MAPK13, MTUS2, MYLK2, PAK1, PAK5, PELI1, PML, RABGEF1, SECISBP2, TAF1D, TRAP1, ZNF688
Column: nihms-1812246.nxml--Autoantigen
Caption: 8 ungapped aminoacid matches with viral proteins that were present in 21 common autoantigens (**Table 1**)  Sequence similarity of common autoantigens and viral proteinsADNP2AHCYAMY2AAPEX2C9orf78CTTNBP2NLFLJ36888KAZMAKMAPK13MTUS2MYLK2PAK1PAK7PELI1PMLRABGEF1SECISBP2TAF1DTRAP1ZNF688

Paper: PMC9221390
